Gene lists read by software from the paper's tables and supplementary files (Rummagene). Names were converted to human gene symbols, whatever the organism studied; row order is not kept.

Genes (21): AGA, DMD, EOMES, GNL1, GPANK1, HLA-DQB1, HSPBP1, LNP1, MAPK10, MTUS2, PER3, PGAP6, PSORS1C1, SLC7A8, TNS3, TNXB, UBXN11, ZNF469, ZNF544, ZNF599, ZNF800
Column: 13256_2023_3883_MOESM1_ESM.docx-0-Gene_refGene
Caption: at > 30× coverage was processed and aligned to the Human Reference Genome version **1**  Additional file 1: Table S1. Candidate exonic variants in our patient, with low population frequency (≤ 0.01) and strong evidence for predicted functional consequences (CADD ≥ 20) following de novo or recessive inheritance patterns. Population frequencies ascertained in the following population cohorts: 1000 Genomes, Exome Sequencing Project, gnomAD, ExAC and the Greater Middle East variome project

Paper: PMC10080903
